Paper: PMC10313739
Source: Rummagene, which extracts columns of genes from supplementary tables. Genes are given as human symbols even where the study used another organism, and not in the table's order.

Column: ART-75-1088.nxml-Table_4-Illumina_annotation
Genes (6): ALOX12 LRMDA UBE2T TNXB TSTD1 CCDC169
